Paper: PMC3355932
Gene lists read by software from the paper's tables and supplementary files (Rummagene). Names were converted to human gene symbols, whatever the organism studied; row order is not kept.

Column: fonc-02-00041.nxml--Partner
Caption: translocations, in which the intracytoplasmic region of the gene, coded by the exons 20–29 (NM_00**4**)  Recurrent chromosomal translocations involving the ALK gene in human cancersNPM1ALO17TFGMSNTPM3TPM4ATICMYH9CLTC1SQSTM1SEC31ACLTLCARSRANBP2SEC31L1VCLEML4KIF5BKCL1PTPN3C2orf44
Genes (17): ATIC, CARS1, EML4, KIF5B, MSN, MYH9, NPM1, PTPN3, RANBP2, RNF213, SEC31A, SQSTM1, TFG, TPM3, TPM4, VCL, WDCP
